Paper: PMC8266419
Gene lists read by software from the paper's tables and supplementary files (Rummagene). Names were converted to human gene symbols, whatever the organism studied; row order is not kept.

Column: 10-1055-s-0041-1729626.nxml--Gen
Genes (6): ABO, F11, F12, F2, F5, FGG

Column: 10-1055-s-0041-1729626.nxml--Unnamed_0
Genes (7): ABO, F11, F12, F2, F5, FGG, GEN1
